Paper: PMC10925662
Source: Rummagene, which extracts columns of genes from supplementary tables. Genes are given as human symbols even where the study used another organism, and not in the table's order.

Column: DataSheet_1.pdf-2-Unnamed_0
Genes (13): CXCL10, CCL7, IL13, IL22, IL6, IL27, IL4, IL9, IL10, CCL2, IL18, IL2, IL5

Column: DataSheet_1.pdf-3-Groups
Genes (14): IL5, CCL5, IL10, IL9, IL2, IL27, IL13, IL18, CXCL10, CCL7, IL6, IL4, CCL2, IL22

Column: DataSheet_1.pdf-4-Marker
Genes (7): CD19, FCGR1A, CD4, CD8A, PTPRC, ITGAE, CD24
